Gene lists read by software from the paper's tables and supplementary files (Rummagene). Names were converted to human gene symbols, whatever the organism studied; row order is not kept.

Genes (1674): ABAT, ABCA5, ABCC3, ABCC5, ABCC6, ABCG1, ABO, ABTB2, ACAA2, ACOT11, ACTB, ACTL6A, ADD3, ADH5, ADIRF, ADORA2B, ADSS2, AFDN, AFG2A, AGPAT2, AGPS, AGTPBP1, AHCTF1, AK4, AKAP13, AKR1B10, AKR1C2, AKR1C3, ALDH7A1, ALDOC, ALPK1, ALYREF, AMD1, ANAPC11, ANGPTL4, ANKRD11, ANKRD28, ANKRD36, ANKRD40CL, ANKRD9, ANLN, ANP32A, ANP32B, ANP32E, ANTXR2, ANXA11, ANXA13, ANXA2, AOAH, AP1S1, APLP2, APOBEC1, APOBEC3C, APOLD1, APPL2, AQP5, ARAP1, AREG, ARGLU1, ARHGAP11A, ARHGAP11B, ARHGAP19, ARHGAP21, ARHGAP27, ARHGAP42, ARHGAP44, ARHGAP45, ARHGDIG, ARHGEF3, ARHGEF37, ARHGEF39, ARHGEF40, ARID1A, ARID1B, ARK2C, ARL14, ARL15, ARL4C, ARL6IP1, ARLN, ARMC1, ARPC2, ARRB1, ARRDC4, ART3, ASCL2, ASF1B, ASPH, ASPM, ASRGL1, ASXL1, ATAD2, ATAD5, ATL2, ATM, ATOSA, ATOSB, ATP10B, ATP2B4, ATP5ME, ATP5PF, ATP6V0A1, ATP8A1, ATP9A, ATR, AUNIP, AURKA, AURKAIP1, AURKB, AUTS2, AZGP1, B2M, B3GALT1, B4GALNT3, BARD1, BAZ1B, BAZ2B, BCAS1, BCL2, BCL2L1, BCL2L12, BCL2L15, BCL9L, BHLHE40, BICD1, BIRC2, BIRC3, BIRC5, BLM, BLTP3B, BMAL2, BMP2, BMP4, BMPR1A, BNIP3, BNIP3L, BORA, BRCA1, BRCA2, BRD7, BRD8, BRI3BP, BRIP1, BSDC1, BTBD9, BTF3, BTG3, BUB1, BUB1B, BUB3, C18orf54, C19orf12, C1orf116, C21orf58, C2orf69, C5orf34, C6orf141, CA12, CA2, CA8, CA9, CACNB2, CACYBP, CADPS, CALB1, CALB2, CALCOCO1, CALM2, CALM3, CALR, CALU, CAMK1D, CAMK2N1, CAMSAP2, CAPG, CAPN1, CAPN12, CAPRIN1, CAPS, CATSPERB, CBFB, CBLB, CBX1, CBX3, CBX5, CCDC107, CCDC14, CCDC146, CCDC15, CCDC150, CCDC170, CCDC18, CCDC196, CCDC200, CCDC24, CCDC32, CCDC34, CCDC77, CCL24, CCM2, CCNA2, CCNB1, CCNB2, CCND1, CCND2, CCNF, CCNI, CCP110, CCS, CCSAP, CCSER1, CD24, CDA, CDC20, CDC25A, CDC25B, CDC25C, CDC26, CDC27, CDC45, CDC6, CDC7, CDCA2, CDCA3, CDCA4, CDCA5, CDCA7L, CDCA8, CDH3, CDK1, CDK5RAP2, CDKN1A, CDKN1C, CDKN2C, CDKN2D, CDKN3, CDT1, CDX2, CEACAM1, CEBPD, CECR2, CEMIP, CENPA, CENPC, CENPE, CENPF, CENPH, CENPI, CENPK, CENPL, CENPM, CENPN, CENPO, CENPP, CENPQ, CENPU, CENPW, CENPX, CEP120, CEP128, CEP135, CEP152, CEP192, CEP295, CEP44, CEP55, CEP57, CEP57L1, CEP70, CEP78, CEP83, CEP85, CEP89, CES3, CFAP251, CFAP70, CFTR, CGAS, CHAF1A, CHEK1, CHEK2, CHRNA5, CHTF18, CIB1, CILK1, CIP2A, CIST1, CIT, CITED2, CITED4, CKAP2, CKAP2L, CKAP4, CKAP5, CKB, CKLF, CKS1B, CKS2, CLCA1, CLDN2, CLDN4, CLIC3, CLMB, CLSPN, CLSTN3, CLVS1, CMC2, CMSS1, CNOT1, CNOT10, CNOT6, CNTNAP2, CNTRL, COA1, COL17A1, COMMD4, COMTD1, COPS3, COTL1, COX17, COX6C, COX7A2, COX7C, CPA6, CPAP, CPD, CPEB4, CPSF3, CPSF4, CRELD2, CRTAP, CSE1L, CSPP1, CSTB, CSTPP1, CTCF, CTDSPL2, CTNNAL1, CTSD, CTTNBP2, CTTNBP2NL, CWF19L2, CXCL3, CYP3A5, CYP4F12, CYSTM1, CYTIP, DAB2, DAZAP1, DBF4, DBF4B, DBI, DCAF16, DCAF7, DCK, DCLRE1C, DCP2, DDAH1, DDAH2, DDB2, DDIAS, DDIT4, DDX10, DDX11, DDX21, DDX39A, DDX42, DECR1, DEK, DENND10, DENND4C, DEPDC1, DEPDC1B, DEPTOR, DESI2, DGCR8, DHFR, DHRS7B, DHRS9, DHX15, DIAPH1, DIAPH2, DIAPH3, DISP2, DKC1, DLGAP5, DMD, DMKN, DMXL2, DNA2, DNAAF11, DNAH7, DNAJC1, DNAJC8, DNAJC9, DNM2, DNMT1, DOK4, DPCD, DPF3, DPY19L3, DPYSL2, DSC3, DSCC1, DSN1, DTL, DTNB, DTYMK, DUSP1, DUSP18, DUSP6, DUT, DYNC1I1, DYNC2I1, DYNC2I2, DYNLT3, DYRK1A, DYRK1B, E2F2, E2F7, E2F8, ECT2, EEF1A1, EEPD1, EFCAB11, EFNA1, EGF, EGFL7, EGLN3, EHBP1, EIF1, EIF1AX, EIF2S2, EIF4E, EIF4EBP1, EIF4G3, ELAPOR1, ELF1, ELF2, ELF3, ELOB, EMC9, EME1, EMP1, EMSY, ENO1, ENOSF1, ENPP3, EP400, EPAS1, EPB41L1, EPB41L4B, EPPK1, EPRS1, EPS8L3, ERBB3, ERCC6L, EREG, ERGIC1, ERH, ERI2, ERLN, ERO1A, ESCO2, ESPL1, ETS2, EVA1A, EXO1, EXOC6, EXOC6B, EXOSC10, EXOSC8, EXOSC9, EXPH5, EZH2, FABP1, FABP2, FAF1, FAHD1, FAM111A, FAM111B, FAM133B, FAM13B, FAM162A, FAM227A, FAM3A, FAM3D, FAM8A1, FANCA, FANCB, FANCC, FANCD2, FANCI, FANCM, FAR1, FASN, FAT1, FAXDC2, FBLIM1, FBXL17, FBXL20, FBXL5, FBXO32, FBXO5, FCGRT, FCHSD2, FDFT1, FEN1, FGD6, FGFBP1, FGFR2, FIGNL1, FIRRM, FKBP11, FKBP5, FLNB, FMOD, FN3KRP, FNBP1, FOS, FOSB, FOXM1, FRZB, FTH1, FTL, FUBP1, FUS, FXYD3, G2E3, G3BP1, GALC, GALNT12, GALNT3, GALNT7, GALNT8, GAMT, GAPDH, GARS1, GART, GAS2L3, GBP3, GCNT1, GCNT3, GDPD3, GEN1, GFUS, GGCT, GGH, GINM1, GINS1, GINS2, GINS4, GIPR, GK, GLIS3, GLRX, GMNN, GMPS, GNPDA1, GNPNAT1, GOLGA4, GOLM1, GOT1, GPN3, GPR137C, GPR15LG, GPR39, GPR55, GPRC5A, GPSM2, GPX4, GPX8, GRIN2B, GRK2, GRK6, GSPT1, GSS, GSTCD, GTF2H5, GTF2IRD1, GTSE1, GUK1, GULP1, GUSB, GYG2, H1-10, H1-2, H1-3, H1-4, H1-5, H2AC11, H2AC12, H2AC13, H2AC14, H2AC15, H2AC16, H2AC17, H2AC20, H2AC21, H2AC4, H2AJ, H2AX, H2AZ1, H2AZ2, H2BC12, H2BC15, H2BC17, H2BC18, H2BC4, H2BC7, H2BC9, H3-3B, H3C11, H3C2, H3C3, H3C4, H3C7, H3C8, H4C3, H4C5, HAS3, HASPIN, HAT1, HAUS6, HAUS8, HAX1, HBEGF, HDGF, HEBP1, HEBP2, HELLS, HEPACAM2, HES1, HES6, HILPDA, HIRIP3, HIVEP2, HIVEP3, HJURP, HLTF, HMG20B, HMGA2, HMGB1, HMGB2, HMGB3, HMGCS2, HMGN2, HMMR, HMOX1, HNF4A, HNRNPA0, HNRNPA2B1, HNRNPA3, HNRNPAB, HNRNPD, HNRNPDL, HNRNPF, HNRNPR, HNRNPU, HNRNPUL1, HP1BP3, HRCT1, HROB, HSD11B2, HSD17B12, HSP90AA1, HSPA12A, HSPA8, HSPA9, HSPG2, HUNK, IARS1, ICMT, ID1, ID3, IER3, IFNGR2, IFRD2, IFT122, IGFBP2, IGFL4, IGSF3, IKBIP, IKBKE, IL1R2, IL33, ILF2, ILF3, ILKAP, IMMP1L, IMMT, IMPA2, INCENP, INPP4B, IPO11, IPO7, IPO9, IQGAP3, IRAK2, ISG15, ISG20, ISX, ITFG1, ITGB3BP, ITLN1, ITPR2, ITPR3, ITSN1, JPH1, JPT1, JUND, JUP, KANK1, KANTR, KATNA1, KATNBL1, KBTBD11, KCNMA1, KCNN4, KCP, KCTD3, KCTD9, KDELR2, KDM5B, KDM6B, KDM7A, KHDRBS1, KHSRP, KIAA0586, KIAA1191, KIAA1217, KIAA1328, KIAA1671, KIF11, KIF13A, KIF14, KIF15, KIF18A, KIF18B, KIF20A, KIF20B, KIF21A, KIF22, KIF23, KIF24, KIF2A, KIF2C, KIF4A, KIFC1, KITLG, KLF12, KLF2, KLHL3, KLK10, KLK6, KMT5A, KNL1, KNSTRN, KNTC1, KPNA2, KPNB1, KRCC1, KRT18, KRT19, KRT20, KRT7, KRT8, L1TD1, L3MBTL3, LACTB, LAMTOR5, LARS1, LBR, LCN2, LCORL, LDHA, LEFTY1, LEMD1, LEO1, LGALS1, LGALS3, LGALS4, LGR5, LIG1, LIMA1, LIMCH1, LIMS1, LIN52, LIN54, LIN9, LLGL2, LMBRD1, LMNB1, LMNB2, LMO4, LONP1, LPIN3, LRP1, LRP4, LRPAP1, LRPPRC, LRR1, LRRC26, LRRC66, LRRC8B, LRRCC1, LSM2, LSM3, LSM4, LSM5, LSM8, LUC7L3, LURAP1L, LYAR, LYPD6, LYZ, MAB21L4, MAD2L1, MAGI3, MAGOH, MAGOHB, MALL, MALRD1, MAML3, MAP2K2, MAP3K20, MAP4, MAPK9, MAPRE1, MAPRE3, MARCKSL1, MARS1, MASTL, MAZ, MB, MBP, MCF2L2, MCL1, MCM10, MCM2, MCM3, MCM4, MCM5, MCM7, MCM8, MCU, MCUB, MDC1, MDFIC, MEF2C, MELK, MELTF, MERTK, MESD, MET, METAP2, METTL4, MGAM2, MGME1, MGST3, MIS18A, MIS18BP1, MISP, MKI67, MKNK2, MLH1, MLXIPL, MMS22L, MNS1, MOCOS, MORC4, MORF4L2, MPG, MPHOSPH9, MPZL2, MPZL3, MRE11, MRPL27, MRPL51, MRPL57, MRPS16, MRPS25, MRPS34, MRPS35, MRTO4, MSH2, MSH6, MSMO1, MT-ATP6, MT-CO1, MT-CO2, MT-CO3, MT-CYB, MT-ND2, MT-ND3, MT-ND4, MT-ND5, MT-ND6, MT1F, MT1G, MTBP, MTFR2, MTHFD1, MTHFD1L, MTHFD2, MUC12, MUC2, MUC20, MUC3A, MVD, MXD1, MXD3, MXD4, MXI1, MYBL1, MYBL2, MYH10, MYH14, MYL12B, MYL6B, MYO19, MYO7B, MYOF, MZT1, MZT2B, NAA15, NAA16, NAA50, NAALADL2, NACA, NAE1, NAP1L4, NARS1, NASP, NAV2, NBPF15, NCAPD2, NCAPD3, NCAPG, NCAPG2, NCAPH, NCKAP1, NDC1, NDC80, NDE1, NDRG1, NDRG2, NDUFAF6, NDUFB4, NECTIN1, NECTIN3, NEDD1, NEDD9, NEIL1, NEIL3, NEK11, NEK2, NEK5, NEMP1, NEMP2, NEURL1B, NFATC2IP, NFIA, NFYB, NGEF, NHLRC2, NHSL1, NICOL1, NIN, NINJ2, NIPSNAP1, NKD1, NME1, NME5, NMRK1, NNT, NOL3, NOL7, NONO, NOP14, NOP56, NOP58, NPAS2, NPDC1, NR5A2, NRF1, NRP1, NRTN, NSD2, NSL1, NT5DC2, NTRK2, NUCB2, NUCKS1, NUCLEOLIN, NUDC, NUDCD2, NUDT1, NUDT22, NUF2, NUP107, NUP153, NUP155, NUP160, NUP205, NUP210, NUP214, NUP35, NUP37, NUP43, NUP50, NUP54, NUP58, NUP62, NUP62CL, NUP85, NUP93, NUP98, NUSAP1, NXN, OAF, OAS3, OASL, OCIAD2, ODF2, OIP5, OLFM4, OPTN, ORC1, ORC3, ORC6, OSBPL10, OSBPL1A, OSBPL2, OSBPL3, OSBPL8, OSGIN1, OTUB2, OXCT1, OXR1, P4HA2, P4HB, PA2G4, PACSIN3, PAG1, PAICS, PALLD, PAM, PAPSS2, PARK7, PARP1, PARP2, PARPBP, PASK, PAXX, PBK, PBRM1, PBX3, PBXIP1, PCBD2, PCED1B, PCK1, PCK2, PCLAF, PCM1, PCNA, PCNT, PCSK5, PCSK7, PDE3B, PDE7A, PDIA4, PDIA6, PDIK1L, PDLIM2, PDLIM4, PDS5A, PDS5B, PDZK1IP1, PEBP1, PELI1, PEX11A, PFKFB2, PGK1, PGP, PGPEP1, PHACTR4, PHF19, PHGDH, PHGR1, PHIP, PHLDA1, PHLDA2, PHLPP2, PHTF2, PHYKPL, PI4K2B, PIF1, PIGK, PIGN, PIGR, PIGZ, PIH1D1, PIMREG, PIN1, PINK1, PKDCC, PKIG, PKM, PKMYT1, PKP2, PKP4, PLA2G10, PLA2G2A, PLA2R1, PLCD3, PLCE1, PLCH1, PLEKHG1, PLEKHG6, PLIN2, PLK1, PLK4, PLXNA3, PNPLA3, PNPLA7, PNPT1, PNRC1, POC1A, POC5, POF1B, POLA1, POLD2, POLD3, POLE, POLE2, POLE3, POLH, POLQ, POLR2I, POLR3GL, POU2AF2, POU2F1, PPARA, PPARG, PPARGC1A, PPIA, PPIH, PPL, PPM1D, PPM1G, PPP1R13L, PPP1R14D, PPP1R2, PPP2R2D, PPP2R3B, PPP2R5C, PPP2R5E, PPP6R3, PRAC1, PRC1, PRDX1, PRDX5, PRELID1, PRIM1, PRIM2, PRIMPOL, PRKDC, PRKN, PRPS2, PRR11, PRR15, PRSS12, PRSS23, PRSS3, PSAT1, PSD3, PSD4, PSIP1, PSMC3, PSMD14, PSMD7, PSMG2, PSPC1, PSRC1, PTGDR, PTGES3, PTK6, PTMA, PTMS, PTPN22, PTPN6, PTPRD, PTPRO, PTPRR, PTTG1, PUM2, PXN, PYGL, QPCT, QPRT, QSER1, QTRT1, R3HDM1, RAB15, RAB17, RAB25, RAB32, RAB37, RAB4A, RAC2, RACGAP1, RACK1, RAD18, RAD21, RAD23A, RAD51, RAD51AP1, RAD51B, RAD51C, RAD54B, RAD54L, RALB, RAN, RANBP1, RANBP17, RANBP2, RANGAP1, RARG, RASGRF2, RASSF1, RASSF6, RBBP7, RBBP8, RBL1, RBM17, RBM26, RBMS2, RCC1, RCC2, RCCD1, RDM1, RECQL4, REEP4, REPS2, RETNLB, REV3L, REXO5, RFC1, RFC2, RFC3, RFC4, RFC5, RFWD3, RFX5, RGS3, RHEB, RHOB, RHOC, RHOD, RIF1, RIMBP2, RIN3, RIOK3, RIT1, RMI1, RMI2, RNF168, RNF186, RNF26, RNF43, RNGTT, RPA1, RPA2, RPA3, RPL10, RPL11, RPL12, RPL15, RPL18, RPL19, RPL22L1, RPL23, RPL29, RPL3, RPL34, RPL35A, RPL36AL, RPL37, RPL39, RPL5, RPL6, RPL7A, RPL9, RPLP1, RPN1, RPN2, RPP30, RPS15A, RPS2, RPS27A, RPS3, RPS3A, RPS4X, RPS6, RPS6KA6, RPS7, RPS9, RRAS, RRM1, RRM2, RRP7A, RSPH1, RSRC1, RTKN2, RTTN, RUBCNL, RUMY4, S100A10, S100A11, S100A14, S100A16, S100P, SAC3D1, SACK1D, SAE1, SAP30, SAPCD2, SARS1, SASS6, SAT1, SATB1, SCD, SCLT1, SCMH1, SCML1, SCO2, SCRIB, SDCBP2, SEC31B, SEC61G, SEC63, SEL1L3, SELENBP1, SELENOW, SEMA5A, SEMA6A, SEPTIN11, SEPTIN6, SEPTIN7, SERBP1, SERPINA1, SERPINB5, SERPINE2, SESN3, SET, SEZ6L2, SF3A3, SF3B2, SFN, SGO1, SGO2, SH2D4A, SH3GL2, SHB, SHCBP1, SHMT1, SHMT2, SIK2, SIN3A, SIPA1, SIPA1L2, SIRT6, SIVA1, SKA1, SKA2, SKA3, SKP1, SLBP, SLC16A3, SLC16A4, SLC1A1, SLC1A4, SLC1A5, SLC22A3, SLC25A10, SLC25A23, SLC25A33, SLC25A40, SLC26A2, SLC27A1, SLC29A4, SLC36A4, SLC39A8, SLC3A2, SLC40A1, SLC41A2, SLC43A1, SLC4A8, SLC5A1, SLC67A1, SLC6A8, SLC7A1, SLC7A5, SLC9D1, SLCO1B1, SLCO1B3-SLCO1B7, SLCO2B1, SLF1, SLFN13, SMARCA2, SMC1A, SMC2, SMC3, SMC4, SMC5, SMC6, SMCHD1, SMIM1, SMIM24, SMIM8, SMOC2, SNORC, SNRNP200, SNRNP25, SNRPA1, SNRPB, SNRPD1, SNRPD3, SNRPF, SNRPG, SNTB2, SNX30, SNX5, SOAT1, SP100, SPAG4, SPAG5, SPC24, SPC25, SPDL1, SPINK4, SPINT1, SPON1, SPTAN1, SQSTM1, SRBD1, SRGAP1, SRGAP2, SRGAP2B, SRGAP2C, SRRM1, SRSF10, SRSF2, SRSF3, SRSF7, SS18, SSRP1, ST6GAL1, ST8SIA6, STAG1, STAP2, STARD9, STIL, STING1, STK38, STMN1, STRN, STT3B, STXBP6, SUGP2, SULF2, SUPT16H, SUV39H1, SUV39H2, SUZ12, SYK, SYNE1, SYNE2, SYNPR, SYPL1, TACC1, TACC3, TAF15, TAF3, TAF5, TAOK3, TARS1, TBC1D22A, TBC1D31, TBXAS1, TCEA1, TCEAL9, TCERG1, TCF19, TCF7L2, TCOF1, TDP1, TEAD2, TEDC1, TENT4A, TENT5C, TERF1, TERT, TEX14, TEX30, TFAM, TFDP1, TFF3, TGFBI, TGFBR3, THRAP3, TICRR, TIMELESS, TIMM10, TINAG, TIPE1, TJP3, TK1, TKT, TLE1, TLE4, TLK1, TLN2, TM4SF1, TM7SF2, TM7SF3, TMC4, TMC6, TMED10, TMEM106C, TMEM135, TMEM139, TMEM176B, TMEM219, TMEM229B, TMEM232, TMEM238, TMEM45B, TMEM92, TMEM97, TMPO, TMPRSS2, TMSB10, TMTC2, TNFSF15, TNIP1, TNPO1, TNS4, TOMM70, TOP2A, TOPBP1, TOX2, TP53, TP53INP1, TP53INP2, TPCN1, TPM3, TPR, TPRKB, TPX2, TRA2B, TRAIP, TRAPPC10, TRAPPC6A, TRERF1, TRIB1, TRIM25, TRIM29, TRIM31, TRIM37, TRIM38, TRIP13, TROAP, TSC22D1, TSPAN13, TSPAN5, TSPAN8, TSPAN9, TSPO, TTC3, TTF2, TTK, TUBA1B, TUBA1C, TUBA4A, TUBB, TUBB4B, TUBG1, TUBGCP3, TXN, TXNIP, TYMS, U2SURP, UACA, UAP1, UBA2, UBALD2, UBE2C, UBE2E3, UBE2H, UBE2Q2, UBE2S, UBE2T, UBL3, UBL5, UCHL5, UGGT2, UHRF1, UMPS, UNC119, UPF3A, UQCC2, UQCRB, USH1C, USP1, USP14, VIL1, VKORC1L1, VPS29, VRK1, VSIG8, VSNL1, VWA5A, WASHC2C, WBP11, WDHD1, WDR43, WDR62, WDR76, WEE1, WFDC3, WNK1, WNK2, WNT2B, WTAP, XPO1, XPOT, XRCC2, XRCC3, XRCC4, XRCC5, YARS1, YBEY, YEATS4, YPEL2, YPEL3, YPEL5, YWHAH, YWHAQ, ZBTB20, ZBTB38, ZC3H12A, ZC3H14, ZCCHC8, ZDHHC12, ZFP36, ZGRF1, ZKSCAN1, ZMYM1, ZNF248, ZNF358, ZNF367, ZNF519, ZNF66, ZNF714, ZNF718, ZNF724, ZNF827, ZNF850, ZRANB3, ZSWIM5, ZWILCH, ZWINT
Column: 44321_2024_23_MOESM9_ESM.xlsx-GC3-gene

Genes (1904): A1CF, AARS1, ABCA2, ABCC1, ABCC5, ABHD12, ABHD14B, ABHD17C, ABHD3, ABL1, ABLIM1, ABLIM2, ACACB, ACAT2, ACOT11, ACP3, ACSL1, ACSS2, ACTB, ACTG1, ACTR1B, ADAM10, ADAM15, ADAMTS17, ADCY3, ADCY9, ADD3, ADGRG6, ADH5, ADM2, ADORA2B, ADPRS, AFAP1, AFF4, AFG3L2, AGO1, AGPAT2, AGPS, AGR2, AGR3, AHCYL1, AHNAK, AHR, AIMP2, AK4, AK7, AKAP13, AKAP5, AKR1B1, AKR1C3, ALDH18A1, ALDH1A1, ALDH3A1, ALDOC, ALG3, ALKBH5, ALKBH7, ALPK3, AMD1, AMN, ANAPC16, ANKFN1, ANKH, ANKRD11, ANKRD18A, ANKRD22, ANKRD36C, ANKRD37, ANKRD40CL, ANLN, ANO1, ANO10, ANO7, ANO9, ANTXR2, ANXA1, ANXA11, ANXA13, ANXA3, AOAH, AOC1, APBA1, APEX1, APOL6, APOLD1, APP, ARAF, AREG, ARF6, ARFGEF3, ARHGAP1, ARHGAP10, ARHGAP11A, ARHGAP18, ARHGAP24, ARHGAP26, ARHGAP31, ARHGAP32, ARHGEF26, ARHGEF39, ARID1B, ARID2, ARID4B, ARIH1, ARL1, ARL15, ARL3, ARL4A, ARL6IP5, ARL6IP6, ARL9, ARLN, ARNT2, ARPC1B, ARRDC1, ARSB, ARSJ, ASCL2, ASF1A, ASF1B, ASL, ASPH, ASPM, ASS1, ATAD2, ATAD2B, ATAD3A, ATAD5, ATF4, ATL2, ATL3, ATOH1, ATOH8, ATP10B, ATP13A1, ATP13A2, ATP2C2, ATP5F1D, ATP5MC1, ATP5ME, ATRX, ATXN1, ATXN7L3B, AUNIP, AURKA, AURKAIP1, AURKB, B2M, B3GALT5, B3GNT3, B3GNT6, B4GALNT3, B4GALT1, B4GALT4, BACE2, BAG1, BAIAP2L1, BARD1, BAZ1A, BAZ2B, BBS9, BCAS1, BCKDHB, BCKDK, BCL2L12, BCL2L14, BCL2L15, BDH1, BDH2, BHLHE40, BID, BIRC5, BLM, BLNK, BLVRB, BMPR1A, BMPR2, BOLA1, BORA, BPHL, BPNT2, BPTF, BRCA1, BRCA2, BRI3BP, BRIP1, BRPF3, BSPRY, BTBD6, BTG1, BTG2, BTG3, BUB1, BUB1B, C11orf24, C12orf57, C19orf33, C1RL, C1orf21, C20orf96, C21orf58, C2orf72, C3orf70, C5orf34, C6orf132, CA12, CA2, CA8, CACNA1A, CADPS, CADPS2, CALM1, CALM2, CALR, CAMK1D, CANT1, CAP1, CAPN2, CAPN5, CAPN8, CAPN9, CAPRIN1, CASP6, CAST, CASTOR2, CBFA2T2, CBR1, CBX1, CCAR1, CCDC14, CCDC150, CCDC18, CCDC196, CCDC47, CCDC50, CCDC68, CCDC85C, CCDC88C, CCL24, CCL26, CCL28, CCNA2, CCNB1, CCNB2, CCND1, CCNF, CCNG2, CCPG1, CCSER2, CCT2, CCT3, CCT6A, CD151, CD164, CD24, CD2AP, CD55, CD63, CD9, CDA, CDC14B, CDC20, CDC25C, CDC42BPA, CDC42EP1, CDC42EP5, CDC42SE2, CDC45, CDC50B, CDC6, CDCA2, CDCA3, CDCA4, CDCA5, CDCA8, CDH17, CDHR5, CDK1, CDK2AP2, CDKAL1, CDKN1C, CDKN2D, CDKN3, CDS1, CDT1, CDV3, CEACAM5, CEACAM6, CEBPB, CEBPD, CEBPG, CEMIP, CENPA, CENPE, CENPF, CENPI, CENPK, CENPL, CENPM, CENPO, CENPP, CENPQ, CENPS, CENPU, CENPW, CENPX, CEP126, CEP128, CEP152, CEP170, CEP55, CEP70, CEP78, CERS6, CFD, CHAC1, CHAF1A, CHCHD10, CHCHD2, CHCHD4, CHD3, CHD4, CHD6, CHD7, CHEK2, CHIC1, CHMP1B, CHPF, CHRM3, CIB1, CIP2A, CIRBP, CISD3, CIST1, CIT, CKAP2L, CKMT1A, CKS1B, CLASP1, CLCA1, CLDN2, CLDN3, CLDN7, CLIC1, CLIC3, CLIC5, CLIC6, CLMN, CLSPN, CLTB, CMAS, CMBL, CNN3, CNNM4, COA7, COLGALT1, COMTD1, COPG1, CORO1B, COX17, COX4I1, COXFA4L3, CPA6, CPAP, CPOX, CPT2, CRACD, CRACR2A, CREB3L1, CREB3L2, CRELD2, CRIP1, CRYBG1, CRYL1, CSDE1, CSKMT, CSTB, CTDSP1, CTH, CTIF, CTPS2, CTSA, CTSC, CTSD, CTTNBP2NL, CWC27, CXADR, CYC1, CYCS, CYP2J2, CYP39A1, D2HGDH, DAPL1, DBF4, DBN1, DCAF6, DCDC2, DCPS, DCXR, DDAH2, DDB2, DDC, DDIAS, DDIT3, DDIT4, DDR1, DDX11, DDX21, DDX24, DDX39A, DDX5, DDX52, DDX60, DDX60L, DECR1, DEK, DENND1A, DENND1B, DENND2D, DEPDC1, DEPDC1B, DEPP1, DEPTOR, DERL1, DERL3, DESI2, DGAT1, DGCR2, DGKE, DHCR24, DHCR7, DHFR, DHRS7, DHRS7B, DHRS9, DHX36, DIAPH2, DIAPH3, DIP2B, DIP2C, DIPK1A, DLGAP4, DLGAP5, DLL1, DLL3, DLL4, DMC1, DMGDH, DMPK, DNA2, DNAJA1, DNAJB1, DNAJB6, DNAJC10, DNAJC12, DNAJC15, DNMT1, DNMT3A, DOCK10, DOCK4, DONSON, DPAGT1, DPF3, DPP4, DPY19L3, DSCC1, DSE, DSN1, DST, DTL, DTYMK, DUSP10, DUT, DYNC1H1, DYNC1I2, DYNC1LI1, DYNC2I2, DYRK2, E2F1, E2F2, E2F7, E2F8, EBP, ECT2, EDEM1, EDEM3, EEF2K, EFCAB13, EFCAB14, EFNA1, EFNA5, EFNB2, EHBP1L1, EHD4, EHHADH, EHMT1, EIF2S2, EIF4EBP1, ELAPOR1, ELOVL1, ELOVL6, EME1, EML4, ENAH, ENDOD1, ENOSF1, ENPP3, ENTPD8, ENY2, EPAS1, EPC1, EPHA2, EPHX2, EPRS1, EPS8L1, ERCC6L, ERG28, ERGIC1, ERI2, ERLEC1, ERLIN1, ERO1A, ESCO2, ESPL1, ESYT2, ETHE1, ETS2, EVA1C, EVPL, EXO1, EXOC4, EXPH5, EZR, F2R, FA2H, FAAP100, FABP1, FABP2, FABP5, FADS1, FADS2, FAM107B, FAM111B, FAM114A1, FAM117B, FAM120A, FAM13A, FAM162A, FAM171A1, FAM177B, FAM222B, FAM227A, FAM3A, FAM3D, FAM76A, FAM89B, FANCA, FANCB, FANCD2, FANCI, FANCM, FARP1, FAS, FASN, FASTKD4, FAT1, FBXL20, FBXL5, FBXO31, FBXO5, FBXW11, FBXW5, FCGBP, FCGRT, FDFT1, FDPS, FEN1, FER1L6, FERMT1, FFAR4, FGFBP1, FGGY, FHIP1A, FHIP1B, FHL2, FHOD1, FIGNL1, FIRRM, FKBP11, FKBP3, FLNB, FMNL2, FMO5, FMOD, FN3KRP, FNBP1L, FNDC3A, FNDC3B, FOXJ2, FOXM1, FOXO1, FOXQ1, FRA10AC1, FRAS1, FRMD3, FRMD5, FRZB, FTH1, FTL, FUT3, FUT6, FUT8, FXYD3, FYN, FZD3, FZD5, GAB2, GADD45A, GALE, GALM, GALNT10, GALNT12, GALNT18, GALNT3, GALNT7, GALNT8, GAN, GAREM1, GARRE1, GARS1, GAS2L3, GAS6, GASK1B, GBE1, GCHFR, GCLM, GCNT3, GDAP1, GDF15, GDPD1, GDPD3, GEMIN4, GEN1, GFPT1, GFUS, GGA1, GGH, GINS1, GINS2, GINS4, GK, GLRX2, GMDS, GMNN, GMPPB, GNB1, GNB2, GNG2, GNPNAT1, GOLGA4, GOLIM4, GOT1, GPAT3, GPATCH8, GPC2, GPCPD1, GPD2, GPHN, GPI, GPR15LG, GPR180, GPR39, GPRC5A, GPSM2, GPT2, GPX2, GPX8, GRIK2, GRK6, GSDMD, GSE1, GSK3B, GSN, GSTA4, GTF2B, GTF2I, GTSE1, GUK1, GUSB, GXYLT2, H1-0, H1-2, H1-3, H1-5, H2AC12, H2AC14, H2AC16, H2AC17, H2AX, H2AZ1, H3-3A, H3-3B, H3C2, H3C8, HACD2, HACD3, HACL2, HAGHL, HAT1, HAUS5, HAUS8, HDAC2, HDLBP, HECTD4, HELLS, HES4, HES6, HEXB, HGH1, HIBCH, HIGD1A, HIPK2, HIRIP3, HJURP, HK1, HK2, HLA-B, HLA-C, HMBOX1, HMG20B, HMGA2, HMGB1, HMGB2, HMGB3, HMGCR, HMGCS1, HMGN1, HMMR, HNRNPA0, HNRNPA1, HNRNPC, HNRNPH1, HNRNPH3, HNRNPM, HOMER3, HOOK2, HOXA9, HPDL, HPGD, HPRT1, HRCT1, HROB, HSBP1L1, HSD17B7, HSP90AA1, HSP90AB1, HSP90B1, HSPA9, IARS1, IARS2, ICAM3, ID1, ID2, ID3, ID4, IDH2, IDI1, IFI27, IFI35, IFITM3, IFNGR1, IFRD2, IFT43, IGF2R, IGFBP2, IKBIP, IL13RA1, IL15, IL1R2, IL37, IMMP2L, INCENP, INF2, ING5, INSIG1, INSM1, INSR, IP6K2, IQCM, IQGAP1, IQGAP2, IQGAP3, IRAK1, IRF3, ITGA2, ITGA6, ITGB1, ITGB3BP, ITGB4, ITGB5, ITGB8, ITLN1, ITM2C, ITPKA, ITPR3, JADE1, JAG1, JARID2, JPT1, KALRN, KANSL1L, KAT6B, KAZALD1, KBTBD7, KCMF1, KCNE3, KCNH8, KCNK1, KCNMA1, KCTD3, KCTD9, KDELR1, KDELR2, KDELR3, KDM1A, KDM5B, KDM6B, KDM7A, KHDRBS1, KHK, KIAA1217, KIDINS220, KIF11, KIF14, KIF15, KIF16B, KIF18A, KIF18B, KIF19, KIF20A, KIF20B, KIF22, KIF23, KIF24, KIF2C, KIF4A, KIF5B, KIFC1, KIT, KITLG, KLF12, KLF5, KLHL24, KLK1, KLK11, KLK15, KMT5A, KNL1, KNSTRN, KNTC1, KPNB1, KRT19, KRT20, KRT7, L1TD1, L3MBTL3, LAMB3, LAPTM4B, LARP1, LCK, LDHA, LDHB, LDLR, LFNG, LGALS1, LGALS3, LGALS4, LGALSL, LGR4, LIG1, LIMD2, LIN54, LIPH, LITAF, LMAN1, LMNB2, LNPK, LONP1, LPCAT4, LRATD1, LRBA, LRIF1, LRIG1, LRP10, LRR1, LRRC1, LRRC45, LRRC58, LRRC59, LRRCC1, LRRFIP2, LSAMP, LSM11, LSS, LUC7L, LYAR, LYPD6, LYRM1, LYST, MAB21L4, MACC1, MACF1, MACIR, MACROD2, MAD2L1, MAD2L2, MAGI3, MAGOHB, MAK16, MAL2, MALT1, MAML3, MAOB, MAP2K6, MAP3K21, MAP4, MAP4K4, MAP7, MAPK1, MAPK3, MAPK8, MARCHF5, MARCKSL1, MARVELD1, MASTL, MBD2, MBD5, MBTD1, MCCC1, MCF2L, MCM10, MCM2, MCM3, MCM4, MCM5, MCM6, MCM7, MCM8, MCMBP, MCRIP2, MDC1, MDFIC, ME1, MED13L, MEF2C, MEGF9, MELK, MELTF, MEP1A, METRN, MEX3A, MFAP2, MFGE8, MGME1, MIA3, MICALL2, MID1, MIDEAS, MIS18A, MKI67, MLH1, MLPH, MLXIP, MMAB, MMP11, MMP28, MMS22L, MNS1, MOB3B, MOCOS, MOGAT2, MPC1, MPC2, MRAP2, MROH1, MRPL17, MRPL18, MRPL41, MRPL47, MRPS18B, MRPS6, MRTFB, MSH6, MSMO1, MST1R, MT-ATP6, MT-ATP8, MT-CO3, MT-ND5, MT-ND6, MTBP, MTCL2, MTFP1, MTFR2, MTHFD1L, MTHFD2, MTMR11, MTMR8, MTUS1, MUC1, MUC2, MVD, MVK, MVP, MXD3, MXD4, MYBL2, MYDGF, MYL6B, MYLK, MYO10, MYO19, MYO1A, MYO1B, MYO1C, MYO1D, MYO5C, MYO6, MYOF, MYRIP, MZT2B, NAA50, NAB1, NADK, NAGLU, NAMPT, NANS, NAP1L1, NARF, NARS1, NAV1, NBAS, NBL1, NCAPD2, NCAPD3, NCAPG, NCAPG2, NCAPH, NCK2, NCR3LG1, NDC1, NDC80, NDE1, NDUFB4, NDUFC1, NDUFS5, NEDD4, NEDD9, NEIL3, NEK2, NEMP1, NEO1, NETO2, NEU1, NEURL1, NEURL1B, NF1, NFE2L1, NFIB, NHSL3, NICOL1, NIPAL1, NIPAL2, NIPSNAP1, NKD1, NLN, NME7, NMU, NONO, NOP58, NOSTRIN, NOTCH1, NPDC1, NPM1, NPNT, NQO1, NREP, NRIP1, NSD1, NTN4, NTRK2, NUAK1, NUCB2, NUCKS1, NUDT8, NUF2, NUP210, NUP35, NUP58, NUP62, NUP62CL, NUSAP1, NXPE4, OCIAD2, OCLN, ODC1, ODF2L, OIP5, OLFM2, OPRD1, OPTN, OR51E1, ORAI1, ORC1, ORC3, ORC6, OSBPL3, OXCT1, P4HA2, P4HB, PABIR2, PACSIN2, PADI2, PAFAH1B3, PAG1, PAIP1, PAIP2, PALS2, PAM, PAPSS2, PARD3, PARM1, PARPBP, PATZ1, PAXX, PBK, PBRM1, PBX1, PBXIP1, PCCA, PCDH1, PCGF3, PCK2, PCLAF, PCMTD1, PCNA, PCNT, PCSK6, PCSK7, PCYT2, PDE7A, PDIA3, PDIA4, PDIA6, PDIK1L, PDK1, PDK3, PDLIM1, PDSS2, PDXK, PDZD8, PDZRN3, PEBP1, PECR, PER3, PFKL, PFKP, PFN1, PGAP1, PGAP4, PGK1, PGM1, PGM2L1, PGP, PHF14, PHF21A, PHLDA1, PHYKPL, PI4K2B, PIBF1, PID1, PIF1, PIGN, PIGX, PIGZ, PIM1, PIMREG, PIN4, PITPNC1, PITPNM2, PIWIL4, PKIB, PKIG, PKM, PKMYT1, PKP3, PKP4, PLA2G12A, PLAAT3, PLAC8, PLCB3, PLCB4, PLCE1, PLCG2, PLEKHA4, PLEKHA8, PLGRKT, PLK1, PLK4, PLOD2, PLOD3, PLP2, PLPBP, PLPP5, PLXDC2, PLXNB2, PMEPA1, PMM2, PNKD, PNRC1, POC1A, POF1B, POFUT4, POGLUT3, POLA1, POLA2, POLB, POLD2, POLD3, POLE, POLE2, POLE4, POLQ, POU2AF2, POU2AF3, POU2F3, PPAN, PPARA, PPARD, PPARG, PPARGC1B, PPAT, PPFIBP1, PPHLN1, PPIC, PPID, PPM1K, PPP1R10, PPP1R12B, PPP1R14B, PPP1R16A, PPP1R1B, PPP1R36, PPP1R3B, PPP1R9A, PPP2R3B, PPP4R2, PRAC1, PRADC1, PRAG1, PRC1, PRDX1, PRDX2, PRDX4, PRDX5, PRELID1, PRELID2, PREP, PRICKLE2, PRIM1, PRIMPOL, PRKAB2, PRKACB, PRKAG2, PRKG1, PRMT1, PROM1, PROX1, PRPF40A, PRR11, PRR15L, PRRC2B, PRRC2C, PRSS3, PRSS8, PRUNE2, PRXL2A, PRXL2B, PSAT1, PSMA3, PSMA7, PSMB1, PSMB7, PSRC1, PTBP2, PTCHD1, PTK2, PTK7, PTMA, PTMS, PTP4A2, PTPN14, PTPN21, PTPN22, PTPRB, PTPRD, PTPRG, PTPRK, PTPRN2, PTPRR, PTTG1IP, PUM1, PXMP2, PYCR1, PYGB, QNG1, QPRT, QSOX1, RAB11FIP1, RAB27A, RAB27B, RAB2A, RAB32, RAB3B, RABAC1, RAC1, RAC3, RACGAP1, RAD18, RAD21, RAD23A, RAD51, RAD51AP1, RAD51B, RAD54L, RALGAPA2, RANGAP1, RAP1GAP, RAPGEF2, RARRES1, RASEF, RASSF1, RASSF7, RAVER2, RB1CC1, RBBP4, RBBP8, RBCK1, RBL1, RBM38, RBMX, RBPJ, RCCD1, RCN2, RECQL4, REEP4, REG4, REP15, RER1, RERE, RETNLB, RETSAT, REV3L, REXO2, REXO5, RFC1, RFC2, RFC3, RFC4, RFC5, RFT1, RFX3, RFX7, RGS10, RGS12, RGS3, RHBDL1, RHBDL2, RHEB, RHOBTB3, RIF1, RILP, RIMBP2, RIMKLA, RIOK3, RIOX2, RMI1, RMI2, RNASET2, RNF126, RNF130, RNF135, RNF186, RNF26, RNPEPL1, ROCK2, RPA1, RPA2, RPAIN, RPAP2, RPL13A, RPL15, RPL21, RPL22L1, RPL23, RPL24, RPL31, RPL37, RPL39, RPL5, RPL6, RPL7, RPN1, RPN2, RPS11, RPS20, RPS26, RPS4Y1, RPS6KA1, RPS6KA3, RRAS, RRBP1, RRM1, RRM2, RTF1, RTKN2, RTRAF, RTTN, RUSC1, S100A10, S100A14, S100A6, S100P, SAC3D1, SACK1D, SACK1E, SAMD3, SAMD5, SAMM50, SAPCD2, SAR1B, SASH1, SASS6, SAT1, SAT2, SATB1, SAV1, SAXO5, SBK1, SCARB1, SCD, SCIN, SCLT1, SCN8A, SDCBP2, SDCCAG8, SDF2L1, SDF4, SDR16C5, SEC24D, SEL1L3, SELENOM, SEMA3B, SEMA4B, SEMA4G, SEMA5A, SEMA6A, SERF2, SERPINA1, SESN2, SESN3, SETBP1, SFN, SGMS2, SGO1, SGO2, SGPP1, SGSM3, SH2B3, SH2D4A, SH3BGRL3, SH3PXD2B, SHC1, SHCBP1, SHF, SIAE, SIGMAR1, SIK3, SINHCAF, SIPA1L1, SIVA1, SKA1, SKA2, SKA3, SKP1, SLBP, SLC12A2, SLC12A8, SLC16A1, SLC16A3, SLC16A7, SLC16A9, SLC17A5, SLC18A1, SLC1A1, SLC1A4, SLC1A5, SLC25A1, SLC25A12, SLC25A15, SLC25A19, SLC25A23, SLC25A29, SLC25A33, SLC25A39, SLC25A43, SLC26A6, SLC27A2, SLC28A3, SLC29A2, SLC29A4, SLC2A10, SLC2A13, SLC2A4RG, SLC33A2, SLC35A1, SLC35A3, SLC35E2B, SLC35F5, SLC36A4, SLC37A1, SLC38A11, SLC39A11, SLC39A4, SLC39A5, SLC39A8, SLC3A2, SLC40A1, SLC43A1, SLC44A4, SLC48A1, SLC4A4, SLC4A7, SLC50A1, SLC5A3, SLC67A1, SLC6A8, SLC7A1, SLC7A11, SLC7A5, SLC7A6, SLC9A1, SLCO3A1, SLCO5A1, SLF1, SLIRP, SLPI, SMAD9, SMARCA1, SMARCA5, SMARCAD1, SMARCC1, SMC1A, SMC2, SMC3, SMC4, SMCHD1, SMIM13, SMIM22, SMIM29, SMIM3, SMPDL3A, SNRPD2, SNRPE, SNX3, SOAT1, SOD3, SORBS1, SORBS2, SORL1, SORT1, SOS1, SOWAHC, SOX4, SOX9, SPAG5, SPATA18, SPATS2, SPATS2L, SPC24, SPC25, SPDEF, SPDL1, SPINK1, SPINK4, SPINK5, SPINT2, SPPL2A, SPRED1, SPRY2, SPTLC2, SQLE, SQOR, SRD5A1, SREBF2, SRGAP1, SRGAP2, SRP14, SRP9, SRPK1, SSR3, ST13, ST18, ST3GAL4, ST6GAL1, STARD13, STARD3NL, STARD4, STC2, STEAP2, STEAP3, STIL, STK17A, STK17B, STK38, STK38L, STMN1, STN1, STOX2, STRN3, STUB1, STX19, STXBP4, STXBP6, STYK1, SULT1B1, SUN2, SUPT20H, SVIL, SYK, SYNE1, SYNE3, SYNGR2, SYNRG, SYT7, SYTL1, SYTL2, SYTL4, SYTL5, TACC1, TACC2, TACC3, TAF4B, TAGLN2, TAPBP, TBC1D8B, TBCK, TBL1XR1, TBL2, TCAIM, TCEA3, TCEAL4, TCEAL9, TCF12, TCF19, TCF7L2, TCOF1, TDP2, TEAD1, TEAD2, TEAD4, TECR, TEDC1, TENT4A, TET2, TEX30, TEX9, TFDP2, TFF1, TFF3, TFG, TGFBI, TGFBR2, THRB, THSD4, THYN1, TIA1, TICRR, TIMELESS, TIMM10B, TIPE1, TK1, TKT, TLCD2, TLCD4, TM7SF3, TM9SF3, TMBIM1, TMED10, TMED2, TMED3, TMED9, TMEM106C, TMEM120A, TMEM125, TMEM131L, TMEM132A, TMEM141, TMEM176B, TMEM200A, TMEM214, TMEM236, TMEM238, TMEM243, TMEM25, TMEM267, TMEM268, TMEM54, TMPO, TMPRSS4, TMSB10, TMX4, TNFAIP8, TNFRSF10A, TNFRSF12A, TNFRSF1B, TNKS, TNRC6B, TNS4, TOP1, TOP2A, TOP2B, TOPBP1, TOX, TP53BP1, TP53INP1, TPD52, TPI1, TPM4, TPSG1, TPT1, TPX2, TRAF2, TRAF7, TRAIP, TRAM2, TRIB3, TRIM14, TRIM15, TRIM3, TRIM31, TRIM47, TRIM7, TRIM8, TRIOBP, TRIP10, TRIQK, TRIT1, TRNAU1AP, TRPM7, TSC22D1, TSEN2, TSPAN1, TSPAN13, TSPAN14, TSPAN3, TSPAN5, TSPAN6, TST, TTC13, TTC22, TTC3, TTC39A, TTC39B, TTC6, TTF2, TTK, TTPA, TUBA1A, TUBA1B, TUBA1C, TUBB2B, TUBB4B, TUBE1, TUBG1, TUBGCP5, TUT4, TXN, TXNIP, TYMS, TYSND1, TYW1, TYW1B, UACA, UAP1, UBAC1, UBASH3B, UBE2C, UBE2E3, UBE2G1, UBE2H, UBE2M, UBE2T, UBE4B, UBR7, UBTD2, UBXN1, UBXN4, UCHL5, UCP2, UGCG, UGDH, UGP2, UGT2B7, UHRF1, UNC5B, UQCC3, UQCR10, UQCRB, USP1, USP22, USP3, USP31, USP47, USP9Y, USPL1, UTRN, VANGL2, VASH2, VDR, VEGFA, VEZT, VILL, VIPR1, VOPP1, VRK1, VSIG2, WDFY3, WDHD1, WDR1, WDR55, WDR62, WDR76, WDR90, WEE1, WHAMM, WNT2B, WWC3, XPO1, XPOT, XPR1, XRCC2, XRCC3, XRCC5, XRN2, XYLB, XYLT1, YARS1, YEATS4, YIF1A, YPEL1, YWHAE, YWHAG, YWHAH, YWHAQ, ZBTB7A, ZBTB7C, ZC3H12B, ZC3H13, ZC4H2, ZCCHC2, ZDHHC12, ZFAND5, ZFAND6, ZFHX3, ZFP36L2, ZFYVE28, ZG16, ZG16B, ZGRF1, ZKSCAN1, ZMYM2, ZMYM4, ZMYND8, ZNF124, ZNF195, ZNF254, ZNF277, ZNF292, ZNF326, ZNF358, ZNF367, ZNF428, ZNF608, ZNF609, ZNF618, ZNF638, ZNF708, ZNF738, ZNF768, ZSCAN2, ZSWIM6, ZWINT, ZZEF1
Column: 44321_2024_23_MOESM9_ESM.xlsx-GC4-gene

Genes (11): ARF5, ATP6V1G1, CENPV, FTL, HNRNPA1L3, RPL36, RPL37, RPL9, RPS21, RPS27, RPS28
Column: 44321_2024_23_MOESM10_ESM.xlsx-GC0-gene

Genes (33): COX6B1, EIF6, ELOB, GAPDH, MIF, RPL11, RPL18A, RPL28, RPL29, RPL35, RPL35A, RPL36, RPL37, RPL37A, RPL39, RPL41, RPL6, RPL8, RPLP1, RPLP2, RPS14, RPS15, RPS18, RPS19, RPS21, RPS27, RPS27A, RPS28, RPS3, RPS5, RPS9, TOMM7, UBA52
Column: 44321_2024_23_MOESM10_ESM.xlsx-GC1-gene

Genes (13): IFI27, MIF, RPL34, RPL35A, RPL36, RPL37, RPL37A, RPL39, RPLP1, RPS19, RPS21, RPS27, RPS28
Column: 44321_2024_23_MOESM10_ESM.xlsx-GC2-gene

Genes (17): ASCL2, GSTP1, MIF, RPL18, RPL28, RPL29, RPL34, RPL35, RPL35A, RPL36, RPL37, RPL37A, RPL8, RPLP1, RPS15, RPS21, RPS28
Column: 44321_2024_23_MOESM10_ESM.xlsx-GC4-gene

Genes (144): AGR2, ANKH, ANKRD11, ANP32B, AOAH, AQP5, ARF5, ARHGAP5, ARL6IP4, ARPC2, ATP5F1E, ATP5ME, ATP5MJ, ATP6V1G1, B2M, BTF3, C12orf57, C19orf33, CCDC170, CDH17, CEACAM5, CEMIP, CHPT1, CLIC4, COPS9, COX6B1, COX7A2L, CRIP1, CYBA, DACH1, DENND4C, EIF1, EIF3A, EIF4G2, ETFB, FADS2, FCGRT, FDPS, FERMT1, FTL, GGH, GMDS, GPA33, H3-3B, H4C3, HSPB1, ID1, ID3, ITPR2, KHSRP, LDHB, LEFTY1, LRRC75A, LSM7, MAP3K5, MBNL1, MECOM, MIF, MT-ATP8, MT-CO3, MT-ND3, MT-ND4L, MTHFD2, MYO1E, MZT2A, MZT2B, NAA38, NAP1L4, NCOR1, NDUFA1, NDUFA3, NDUFB7, NDUFC2, NDUFS5, NDUFS6, NME2, NUPR1, OLFM4, OST4, PA2G4, PABPC1, PDE8A, PLCB4, POLR2L, PPARG, PRDX2, PRELID2, PTMS, RAC1, RAMP1, ROMO1, RPL18, RPL18A, RPL22, RPL27A, RPL28, RPL29, RPL34, RPL35, RPL35A, RPL36, RPL37, RPL37A, RPL38, RPL39, RPL9, RPLP1, RPS15, RPS19, RPS21, RPS25, RPS26, RPS27, RPS28, RRBP1, RTN4, S100P, SCD, SELENOF, SERF2, SFT2D1, SLC25A3, SLC25A5, SLC7A11, SLIRP, SMIM22, SMOC1, SMOC2, SNRPD2, SOD3, SRI, SSR4, SUMO2, TESC, TFF3, TIMM13, TMA7, TMEM123, TMEM160, TMEM258, TMSB10, TTC3, UQCRQ, ZG16
Column: 44321_2024_23_MOESM11_ESM.xlsx-SC1-gene

Genes (102): AGR2, ANKH, ANP32B, AQP5, ARF5, ARL6IP4, ATP2B1, ATP5F1E, ATP5IF1, ATP5ME, ATP5MJ, BSG, COG5, COX6B1, CRIP1, CYBA, DACH1, DPM3, EIF3A, ELOB, FERMT1, FTL, GAPDH, GMDS, H3-3B, H4C3, HNRNPC, KRTCAP2, LEFTY1, LIMS1, LSM7, MAP7, MBNL1, MIF, MT-ATP8, MT-CO3, MT-ND2, MT-ND3, MT-ND4L, MT-ND6, MT1G, MZT2A, MZT2B, NAA38, NCOR1, NDUFA1, NDUFA3, NDUFB7, NDUFC2, NDUFS5, NDUFS6, NME2, NUPR1, PA2G4, PABPC1, PLEKHA5, POLR2I, POLR2L, PPDPF, PRDX2, PRMT1, QTRT1, RAB5IF, ROMO1, RPL18, RPL18A, RPL22, RPL28, RPL29, RPL34, RPL35, RPL35A, RPL36, RPL37, RPL37A, RPL38, RPL39, RPL9, RPLP1, RPS15, RPS17, RPS19, RPS21, RPS26, RPS27, RPS28, RRBP1, SERF2, SLIRP, SMIM22, SSR4, STARD10, STEAP1B, TFF3, TFRC, TMEM123, TMSB10, TOMM5, TTC3, UBA52, ZG16, ZNHIT1
Column: 44321_2024_23_MOESM11_ESM.xlsx-SC2-gene

Paper: PMC10940301 (part 3 of 4)
